Gene lists read by software from the paper's tables and supplementary files (Rummagene). Names were converted to human gene symbols, whatever the organism studied; row order is not kept.

Genes (80): ADAMTS6 ARID1A ARID1B ARID5B ATP8B2 BBX BCL11A BCR BMI1 CAMK2D CBFA2T3 CDK6 CHD4 CRAMP1 CUX1 DHX15 DYRK3 EFNA1 ERG EWSR1 FAM43A FBXL14 FOXO1 FOXP4 FUBP1 FUT8 FZD8 GLS GTF2I HIVEP2 HMGB1 HNRNPD HNRNPU IGFBP4 IKZF1 KCNK12 KCTD1 KDM2B KIZ KLHL6 LZTS2 MAML3 MEF2C MEF2D MEX3A MEX3B MLXIP MPRIP MSI2 MYB NCLN NIPBL NRIP1 PRKCE PRKD2 PTEN PTMA RALGPS1 RCC2 RPS19 SETD5 SHANK3 SOCS2 SOX4 TBL1XR1 TCF4 TCF7L2 TGIF1 TLE1 TOB2 TOGARAM1 TUT4 U2AF2 UBA7 UBTF YY1 ZFP36L1 ZHX2 ZMIZ1 ZNRF1
Column: NIHMS537224-supplement-10.xlsx-Overlap_Leuk_Signatures-Unnamed_5
Caption: strand of the reference genome (mm9), resulting in a combined average of 40X coverage (**Supplementary Table 1**)

Genes (90): ADAMTS6 AKAP13 AP3M2 ARID1B ARID5B ATP8B2 BBX BCL11A BCR BMI1 CASZ1 CBFA2T3 CDK6 CHD3 CHD4 CNOT6L CRAMP1 CUX1 DHX15 DLG4 EFNA1 ERG ETV6 EWSR1 FAM43A FOXO1 FOXP4 FUBP1 FZD8 GLS HHEX HIVEP2 HMGB1 HNRNPD HNRNPU IGFBP4 IKZF1 JADE2 JMJD1C KAZALD1 KCNK12 KDM2B KLF16 KLHL6 LZTS2 MAML3 MEF2C MEF2D MEX3A MEX3B MLXIP MMP17 MN1 MPRIP MSI2 MYB NIPBL NRIP1 OGT OSTM1 PRKCE PRKD2 PTMA RANBP9 RASGRP2 RPS19 SERBP1 SETD5 SHANK3 SNX5 SOCS2 SOX4 SPRED1 SPRY2 ST3GAL1 TCF4 TCF7L2 TGIF1 TLE1 TLE4 TOB2 TUT4 U2AF2 UBA7 YY1 ZFP36L1 ZFP36L2 ZHX2 ZMIZ1 ZNRF1
Column: NIHMS537224-supplement-10.xlsx-Overlap_Leuk_Signatures-Unnamed_6
Caption: strand of the reference genome (mm9), resulting in a combined average of 40X coverage (**Supplementary Table 1**)

Genes (98): ACOT11 ALCAM ARHGEF1 ARID3A ATXN1 AZIN1 BAZ2B BCORL1 BTG1 CBX4 CCND2 CDK6 CGGBP1 CHD4 CITED2 CPEB2 CTDSP1 CUX1 DACH1 DDIT3 DUSP6 ERG ETV6 F11R FAM107B FEM1C FOSL2 FUBP1 GAPDH GATA2 GFI1 GRK2 HHEX HNRNPU ING1 IRF2BP2 ITSN2 IVNS1ABP JAK2 KCNK5 KDM6A KDM6B LMO4 LZTS2 MARCKS MBNL1 MCL1 MECOM MICAL1 MIDN MYB MYNN NFIL3 NFKBID OGT PARP8 PCF11 PHIP PLXNC1 PPP2R5A PPP3CA PREX1 PRKCD PRR14 PRRG4 PTBP3 PTEN PTPN12 RAB38 RASGRP2 RBPJ RCOR1 RPS19 RSBN1 SHB SHKBP1 SIRT3 SMAD6 SOCS2 SOS2 SPNS2 SPRY2 STXBP5 TAGLN2 TCF7L2 TGFB1 TLE3 TLE4 TMEM164 TNRC18 TOB1 TRERF1 TSC22D4 TUT4 VASP VAT1 YWHAZ ZCCHC2
Column: NIHMS537224-supplement-10.xlsx-Overlap_Leuk_Signatures-Unnamed_7
Caption: strand of the reference genome (mm9), resulting in a combined average of 40X coverage (**Supplementary Table 1**)

Genes (83): ADAMTS6 ARID1B BAHCC1 BAZ2B BBX BCL11A BCR CAMK2D CBFA2T3 CCDC124 CDK6 CDKN1B CHD4 CPEB2 CRAMP1 CXXC5 DBP DHX15 ELF1 ERG EWSR1 FOXP4 FUBP1 FZD8 GTF2I HMGB1 HNRNPD HNRNPL HNRNPU HOXA3 HOXA9 IGF2BP2 IKZF1 ITGA4 JMJD1C KCNK12 KCNQ5 KDM2B KIZ KLF16 LMO4 MAML3 MBNL1 MEF2C MEF2D MEIS1 MICAL1 MMP17 MPRIP MSI2 MSL2 MYB NSMAF OGT OSTM1 PDE7A PIK3R1 PRKCE PRKD2 PTCH1 PTMA RASGRP2 RNF220 RPS19 SERBP1 SMAD3 SMARCA2 SNX5 SOCS2 SOX4 SPRY2 SSBP4 TCF4 TRIM8 TSC22D1 TSHZ1 U2AF2 UBA7 VARS1 YY1 ZHX2 ZMIZ1 ZNRF1
Column: NIHMS537224-supplement-10.xlsx-Overlap_Leuk_Signatures-Unnamed_8
Caption: strand of the reference genome (mm9), resulting in a combined average of 40X coverage (**Supplementary Table 1**)

Genes (78): ADAMTS6 ADGRG1 ARID1A ARID2 BAHCC1 BBX BCR BMI1 CASZ1 CBFA2T3 CD47 CDK6 CGGBP1 CHD3 CHD4 CPT1A CRAMP1 CUX1 DHX15 EFNA1 ERBIN ETV6 EWSR1 FBXL14 FNBP1 FOXP4 FUBP1 FUT8 GATA3 GTF2I HES1 HIVEP2 HMGB1 HNRNPD HUWE1 IKZF2 INSIG1 KCNA3 KCTD1 KDM2B KIZ MEX3A MEX3B MPRIP MSI2 MSL2 MYB NCOR2 NIPBL NSD2 OGT OSTM1 PAFAH2 PDE7A PTEN PTMA PTP4A2 RPS19 SERBP1 SETD5 SHANK3 SIN3A SMAD6 SNX5 SOX4 SSBP4 TBL1XR1 TCF7L2 TNPO2 TOGARAM1 TRIM47 TSC22D1 TSHZ1 TUT4 U2AF2 VARS1 YY1 ZNRF1
Column: NIHMS537224-supplement-10.xlsx-Overlap_Leuk_Signatures-Unnamed_9
Caption: strand of the reference genome (mm9), resulting in a combined average of 40X coverage (**Supplementary Table 1**)

Genes (477): ACOT11 ADAMTS6 ADGRG1 ADGRL2 ADGRL4 ADSS1 AHDC1 AKAP13 ALCAM ALKBH5 ANG ANGPT1 ANP32A AP3M2 ARF6 ARHGAP23 ARHGEF1 ARHGEF2 ARID1A ARID1B ARID2 ARID3A ARID5B ARIH1 ARPC2 ARRDC3 ART4 ATF3 ATP2B4 ATP8B2 ATXN1 AZIN1 B2M BAHCC1 BAHD1 BAZ2B BBC3 BBX BCL11A BCL2L11 BCL6 BCOR BCORL1 BCR BMI1 BMP4 BMPR2 BRD2 BTG1 CALCRL CAMK2D CASZ1 CBFA2T3 CBX4 CBX8 CCDC124 CCDC6 CCDC9 CCN1 CCND1 CCND2 CCND3 CD47 CDC42SE1 CDK6 CDKN1B CELA1 CFL1 CGGBP1 CHD3 CHD4 CITED2 CLIC1 CNOT6L CPEB2 CPT1A CRAMP1 CSK CSRNP1 CTBP2 CTDSP1 CTDSP2 CUX1 CXCL12 CXXC5 CYP26B1 DACH1 DAPP1 DBP DDIT3 DDX3X DDX5 DEDD2 DGKZ DHX15 DLG4 DNAJA2 DUSP2 DUSP4 DUSP6 DYRK3 EFNA1 EGLN3 EGR2 EGR3 ELF1 ELF2 EMILIN1 ENC1 ERBIN ERF ERG ESAM ETV6 EWSR1 EYA1 F11R FAM107B FAM120A FAM43A FBXL14 FBXL15 FCHO2 FEM1C FHIP2A FLI1 FNBP1 FOS FOSL2 FOXO1 FOXO3 FOXP4 FUBP1 FUT8 FZD8 GADD45G GAPDH GATA2 GATA3 GCNT2 GFI1 GIMAP1 GLCCI1 GLS GPBP1L1 GPR146 GRK2 GSTT2 GTF2A1 GTF2I HDAC7 HES1 HHEX HIPK3 HIVEP1 HIVEP2 HLF HMGA2 HMGB1 HNRNPA2B1 HNRNPD HNRNPF HNRNPH3 HNRNPL HNRNPU HOXA3 HOXA9 HOXB2 HOXB5 HOXB8 HTR2A HUWE1 ID2 IER2 IGF1R IGF2BP1 IGF2BP2 IGFBP4 IGFBP5 IKZF1 IKZF2 IL15 ING1 INSIG1 IRF2 IRF2BP2 IRF5 ITGA4 ITSN2 IVNS1ABP JADE1 JADE2 JAK2 JARID2 JMJD1C JUN JUNB KAT2B KAZALD1 KCNA3 KCND3 KCNK12 KCNK5 KCNN4 KCNQ5 KCTD1 KDM2B KDM6A KDM6B KIT KIZ KLF10 KLF13 KLF16 KLF4 KLHL6 KMT2C L3MBTL3 LARP1 LCP1 LDB1 LFNG LMO2 LMO4 LRATD2 LRCH4 LTBP4 LY6E LYL1 LZTS2 MACO1 MAF MAML3 MARCKS MAZ MBNL1 MBNL2 MCL1 MDGA1 MECOM MEF2C MEF2D MEIS1 MEX3A MEX3B MICAL1 MIDN MKNK2 MLEC MLLT3 MLLT6 MLXIP MMP17 MN1 MNT MPPED2 MPRIP MSI2 MSL2 MTDH MXI1 MYB MYC MYCN MYCT1 MYNN NCK2 NCLN NCOA4 NCOR2 NFATC1 NFE2 NFE2L2 NFIL3 NFKBID NFKBIZ NHERF1 NIPBL NKX2-3 NR4A2 NRIP1 NRP1 NSD2 NSMAF OGT OSBP OSTM1 PAFAH2 PARP8 PATZ1 PBX1 PCBP1 PCF11 PDCD4 PDE10A PDE4B PDE7A PDGFB PEAR1 PFDN4 PFN1 PHF12 PHF13 PHF21B PHIP PIGG PIK3R1 PIM1 PLAG1 PLCG1 PLEC PLEKHA2 PLXNC1 PNP PPP1R15B PPP1R9B PPP2R5A PPP3CA PREX1 PRKCD PRKCE PRKCH PRKD2 PRR14 PRRG4 PTBP3 PTCH1 PTEN PTGER4 PTK2B PTMA PTP4A2 PTPN12 PTPRJ PTPRS RAB38 RAB8B RALGPS1 RANBP9 RAPGEF6 RARG RASA3 RASGRP2 RBM38 RBPJ RBPMS RCC2 RCOR1 RHOF RHOQ RIPOR2 RMI1 RNF220 RNF41 ROBO3 RPS19 RPS6KA1 RRAS RRP8 RSBN1 RSBN1L RUNX2 SEMA7A SERBP1 SESN1 SETD5 SGK1 SGMS1 SH2B3 SHANK3 SHB SHC1 SHF SHKBP1 SIN3A SIRT3 SIRT4 SIX5 SKI SMAD3 SMAD6 SMAD7 SMARCA2 SMC1A SNX5 SOCS2 SOS2 SOX4 SOX6 SP3 SPEN SPHK1 SPNS2 SPRED1 SPRY2 SRGAP2 SSBP4 ST3GAL1 ST8SIA4 STAG1 STIM1 STK11 STXBP5 TAB2 TAGLN2 TAL1 TARBP2 TBL1XR1 TCF4 TCF7L2 TFAP4 TGFB1 TGIF1 THRAP3 TLE1 TLE3 TLE4 TLK1 TLN1 TMC6 TMEM140 TMEM161B TMEM164 TMEM176B TMEM33 TMEM60 TNFRSF1A TNPO2 TNRC18 TOB1 TOB2 TOGARAM1 TPM1 TRERF1 TRIB1 TRIB2 TRIM47 TRIM7 TRIM8 TRIP10 TRIP12 TRPC6 TSC22D1 TSC22D2 TSC22D4 TSHZ1 TSPAN4 TUT4 TXNIP U2AF2 UBA7 UBL5 UBTF UNC45B USP7 VARS1 VASP VAT1 WEE1 WNK1 YWHAZ YY1 ZBTB25 ZBTB7A ZC3H4 ZC3HAV1 ZCCHC2 ZDHHC17 ZFP36 ZFP36L1 ZFP36L2 ZFP91 ZFPM1 ZHX2 ZMIZ1 ZNRF1 ZSWIM6
Column: NIHMS537224-supplement-10.xlsx-TCGA_Gene_list-Gene_Lists_Tested_in_TCGA
Caption: strand of the reference genome (mm9), resulting in a combined average of 40X coverage (**Supplementary Table 1**)

Genes (396): ADAMTS1 ADCY5 ADCYAP1 ADGRB1 ADGRB2 ADGRB3 ADGRL3 ADM ADRA1A ADRA2A ADRB1 AJAP1 ALX1 ALX3 ALX4 ARX ASCL1 ATOH1 AUTS2 AVP AXIN2 B4GALNT2 BARHL1 BARHL2 BARX1 BARX2 BCAN BCL11B BDNF BHLHE22 BHLHE41 BSX CACNA1C CACNB3 CADM1 CADM2 CBLN1 CCNO CCR10 CDH11 CDKN2A CDX2 CELSR3 CIBAR2 CILP2 CITED1 CNTFR COL13A1 COL19A1 COL2A1 COMP COXFA4L2 CRABP2 CRLF1 CRMP1 CSMD1 CSMD3 CYP1B1 CYP26A1 DAB1 DBX1 DCC DDN DIO3 DLX1 DLX2 DLX5 DLX6 DMBX1 DMRT3 DPF3 DPYSL5 EBF1 EBF2 EBF3 ECEL1 EFNA5 ELFN1 ELFN2 EMX1 EMX2 EN1 EN2 EOMES EPHA4 EPHA7 EPHB1 ESRP1 ESRRG ETV1 EVX2 FAT1 FAT3 FAT4 FERD3L FEV FEZF1 FEZF2 FGF9 FGFR2 FLRT2 FLT1 FOXA1 FOXA2 FOXB2 FOXC1 FOXC2 FOXD1 FOXD3 FOXD4 FOXE1 FOXF2 FOXG1 FOXI3 FOXL2 FOXP2 FST FXYD7 FZD2 GABRB2 GAD2 GAP43 GAS1 GATA4 GATA6 GBX1 GDF6 GDNF GFRA1 GJC1 GLI1 GLI3 GPC6 GRID1 GRIK3 GRIN2A GRM7 GRM8 GSC GSX1 GSX2 H2AC11 H2AC7 H3C1 HAND2 HELT HES7 HEY1 HIC1 HJV HMX1 HMX2 HMX3 HNF1B HOXA11 HOXB7 HOXC11 HOXC12 HOXC13 HOXC4 HOXC8 HOXD10 HOXD11 HOXD12 HOXD13 HPSE2 HRK HS3ST3B1 HTR1A HTR1B ICAM5 IER5L IGFBP2 IGSF21 IHH INSM1 IRS1 IRX1 IRX2 IRX3 IRX5 ISL2 ISLR2 JAG1 KCNC3 KCNH3 KCNK9 KIF26A KIF26B LBX1 LEF1 LGR5 LHX1 LHX2 LHX4 LHX5 LHX6 LHX9 LIN28A LINGO2 LIPG LMX1A LMX1B LRATD1 LRP2 LRRTM3 MAFA MAFB MAMLD1 MAPT MDGA2 MEIS2 MKX MNX1 MSI1 MSX1 MSX2 NAT14 NETO1 NEUROD1 NEUROD2 NEUROG1 NEUROG2 NFIB NGFR NKX1-2 NKX2-1 NKX2-2 NKX2-5 NKX3-2 NKX6-1 NOG NOL4 NPAS2 NPAS3 NPTX1 NR2E1 NR2F1 NR2F2 NR4A3 NR5A2 NRG2 NRG3 NRN1 NTF3 NTRK3 NXPH1 OLIG1 OLIG2 OLIG3 ONECUT1 ONECUT2 OSMR OSR1 OSR2 OTP OTX1 OVOL2 PAPPA PAX1 PAX2 PAX3 PAX5 PAX6 PAX7 PAX8 PAX9 PCDH1 PCDH10 PCDH11X PCDH17 PCDH19 PCDH8 PCSK2 PDGFA PDGFRA PDX1 PHOX2B PITX1 PITX2 PMAIP1 PNMA8B POU3F1 POU3F2 POU3F4 POU4F1 POU4F2 POU4F3 PPFIA3 PPP2R2C PRDM1 PRDM12 PRDM13 PRDM6 PRDM8 PRMT8 PROX1 PRRX1 PTCHD1 PTF1A PTPRD PTPRG PTPRT RASGRF1 RAX RFX4 RGS20 RTN4RL2 SALL1 SALL3 SALL4 SCN8A SCRT2 SDK1 SEMA6A SFMBT2 SHANK1 SHC3 SHISA6 SHOX2 SIM1 SIM2 SIX1 SIX2 SIX4 SIX6 SLC17A6 SLC18A3 SLC32A1 SLC6A5 SLIT2 SLIT3 SLITRK1 SLITRK5 SOBP SORCS3 SOX1 SOX11 SOX14 SOX2 SOX21 SOX3 SOX9 SP5 SP8 SP9 STC2 STOX2 SV2C SYT6 TBR1 TBX15 TBX18 TBX2 TBX20 TBX3 TBX5 TBXT TCHH TENM4 TESC TFAP2A TFAP2B TFAP2C TFAP2D TLX1 TLX3 TMEFF2 TMEM132B TMEM132C TMEM132E TMTC1 TRIL TRIM54 TSHZ3 TUBB2B TWIST1 UBE2QL1 UNCX VAX1 VCAN VGF VGLL2 WNT1 WNT10A WNT11 WNT2B WNT3 WNT5A WNT6 WNT7B WT1 ZIC1 ZIC3 ZIC4 ZIC5
Column: NIHMS537224-supplement-10.xlsx-TCGA_Gene_list-Unnamed_1
Caption: strand of the reference genome (mm9), resulting in a combined average of 40X coverage (**Supplementary Table 1**)

Genes (76): ADSS1 ALCAM ANGPT1 AP3M2 ARHGAP23 ARID1A BCL11A BCL2L11 CBX8 CCDC6 CCDC9 CCND2 CCND3 CPT1A CRAMP1 DBP DGKZ DYRK3 EFNA1 ELF1 ERG FAM43A FBXL14 GFI1 HMGA2 HOXA3 HOXA9 HOXB2 HOXB5 IGFBP4 IRF2 IRF5 ITSN2 KDM2B LMO2 MAML3 MAZ MEIS1 MLXIP MPRIP MYB NCLN NSD2 PLAG1 PLCG1 PLEKHA2 PPP2R5A PRKCD PTCH1 PTMA PTPRS RAB8B RASA3 RHOQ RNF41 SETD5 SFMBT2 SHANK3 SPHK1 SPRED1 TARBP2 TGFB1 TLN1 TMEM33 TNRC18 TRERF1 TRIB2 TRIP12 TSHZ1 TUT4 UBTF VAT1 WNK1 ZCCHC2 ZHX2 ZNRF1
Column: NIHMS537224-supplement-10.xlsx-TCGA_Canyon_overlapping-Overlapping_genes
Caption: strand of the reference genome (mm9), resulting in a combined average of 40X coverage (**Supplementary Table 1**)

Paper: PMC3920905 (part 5 of 5)
